Paper: PMC3397950
Gene lists read by software from the paper's tables and supplementary files (Rummagene). Names were converted to human gene symbols, whatever the organism studied; row order is not kept.

Column: pone.0041060.s004.pdf-0-Gene_name
Caption: those signals enriched in both SCC and AC, but not in the normal samples (**Table S2**)  Selected 192 methylated genes in SCC and AC.(PDF)  Click here for additional data file
Genes (39): CXCL14, ANKRD17, DOCK6, L1TD1, CFAP46, CCZ1B, CGREF1, UBALD1, CBFA2T3, EML3, CTDSPL, COL18A1, CTCFL, CASP9, B3GALT6, F8A1, ARHGDIG, CNOT6L, EOLA2, GJD2, B4GALNT4, CNOT6, CACNG8, ADARB1, CHAD, ESRRA, CBLN2, ATP11B, EXD3, CBLN1, ADAMTS20, CSPG5, ASPHD1, COX8C, ADGRB2, DNMT3L, CD7, R3HDM4, CADM3

Column: pone.0041060.s004.pdf-1-Gene_name
Caption: those signals enriched in both SCC and AC, but not in the normal samples (**Table S2**)  Selected 192 methylated genes in SCC and AC.(PDF)  Click here for additional data file
Genes (35): PIWIL1, NRG1, IRAK1, GNAQ, POMT2, PUS1, RCOR2, GNB1, IDI1, GYG2, L3MBTL1, NCOR2, HPCA, RIMS4, KIF1A, FOXF2, OXT, NQO2, NOXA1, MRPL23, PODN, PNMT, HSPG2, ROM1, GRAMD1A, MPST, PODXL2, LRP3, NT5DC3, PELI3, KLHL29, GSTZ1, MPP3, PRG2, LRRFIP1

Column: pone.0041060.s004.pdf-2-Gene_name
Caption: those signals enriched in both SCC and AC, but not in the normal samples (**Table S2**)  Selected 192 methylated genes in SCC and AC.(PDF)  Click here for additional data file
Genes (26): SORCS2, SOX8, TAF4, TEX28, TYRO3, TCF7L1, SDF4, TRIM17, SLC16A3, ZYX, NKX2-1, MMGT1, TCEA2, ZBTB7A, XPO4, TNFRSF13C, TRIOBP, ZNF582, RPS21, TKTL1, TMEM178A, TMEM151B, TBL1X, SSTR4, SENP6, WDR26
